Paper: PMC5127653
Gene lists read by software from the paper's tables and supplementary files (Rummagene). Names were converted to human gene symbols, whatever the organism studied; row order is not kept.

Column: v1.xml-Table_I-Gene
Genes (18): DROSHA, RAN, XPO5, CXCL12, HIF1A, IL6R, DICER1, KRAS, IL15, GEMIN4, E2F2, TP53INP1, CDK6, DDX20, TAB3, RCHY1, AGO2, WWOX
